Paper: PMC11261187
Gene lists read by software from the paper's tables and supplementary files (Rummagene). Names were converted to human gene symbols, whatever the organism studied; row order is not kept.

Column: crt-2023-1043.nxml-Table_3-Gene
Genes (8): ALK, BRAF, EGFR, ERBB2, KRAS, MET, RET, ROS1

Column: crt-2023-1043.nxml-Table_7-Gene
Genes (5): BRAF, ERBB2, KRAS, NRAS, POLE

Column: crt-2023-1043.nxml-Table_9-Gene
Genes (7): ALK, ERBB2, KRAS, NRG1, PALB2, PIK3CA, ROS1

Column: crt-2023-1043.nxml-Table_17-Gene
Genes (10): ALK, CDK4, IDH1, KIT, MDM2, MET, PDGFB, PDGFRA, SMARCB1, TSC2
